Source: Rummagene, which extracts columns of genes from supplementary tables. Genes are given as human symbols even where the study used another organism, and not in the table's order.

Genes (7): CD36 TNF BMP4 DSCAM IL1B DSCAML1 AGT
Column: 12964_2024_Article_2010.nxml-Table_1-Upstream_regulator

Genes (9): JUNB TP73 EHF IL1A STAT3 TGFB1 TP53 ERBB2 TNF
Column: 12964_2024_2010_MOESM2_ESM.docx-2-Upstream_Regulator

Paper: PMC11727508
